Paper: PMC8120133
Gene lists read by software from the paper's tables and supplementary files (Rummagene). Names were converted to human gene symbols, whatever the organism studied; row order is not kept.

Column: supplementarytables_ddab063.xlsx-Table_S2-Table_S2_Differentially_expressed_genes_in_DUX4-fl_and_DUX4-s
Caption: on average, which were mapped to the human reference genome GRCh38 using LAST (https://github.com/mcfrith/last-rna) (**Supplementary Material, Table S1**)  Click here for additional data file
Genes (89): ALPG, C1orf141, CA2, CCDC30, CCNA1, CPHXL, DPPA3, DUXA, DUXB, FRG2B, FRG2C, H3Y1, HBA1, HBA2, HNRNPCL1, HNRNPCL2, HSPA1A, HSPA6, KDM4E, KDM4F, KHDC1L, KLF17, KLF18, LEUTX, MBD3L2, MBD3L2B, MBD3L3, MBD3L5, MGAT4C, NEUROG2, NLRP4, PRAMEF1, PRAMEF10, PRAMEF11, PRAMEF12, PRAMEF13, PRAMEF14, PRAMEF15, PRAMEF2, PRAMEF20, PRAMEF25, PRAMEF26, PRAMEF27, PRAMEF4, PRAMEF5, PRAMEF6, PRAMEF7, PRAMEF8, PRAMEF9, PTP4A1, RFPL1, RFPL2, RFPL3, RFPL4A, RFPL4AL1, RFPL4B, SLC34A2, SPINK1, SSU72L1, SSU72L2, SSU72L3, SSU72L4, SSU72L5, SSU72L6, TAF11L11, TAF11L12, TAF11L13, TAF11L14, TAF11L2, TRIM43, TRIM43B, TRIM48, TRIM49, TRIM49B, TRIM49C, TRIM49D1, TRIM49D2, TRIM51, TRIM51G, TRIM64, TRIM64B, USP29, ZC3H11D, ZNF679, ZNF705A, ZNF705G, ZSCAN4, ZSCAN5B, ZSCAN5C

Column: supplementarytables_ddab063.xlsx-Table_S9-Table_S9_Fusion_transcripts_between_genes_and_LTR_repeats
Caption: on average, which were mapped to the human reference genome GRCh38 using LAST (https://github.com/mcfrith/last-rna) (**Supplementary Material, Table S1**)  Click here for additional data file
Genes (176): ABCD3, ABCE1, ACAP2, ACVR1, ADK, AFG2A, AKAIN1, ALCAM, ALDH9A1, AMACR, ARHGAP15, ART3, AS3MT, ASCC3, ASCL1, ATF6, BANK1, BARX1, BMP2K, BRI3BP, BTRC, C1orf141, C8orf89, CALN1, CAMK4, CCDC148, CCDC85A, CDC14A, CDH10, CHRM3, CHST10, CHUK, CISD2, CKS2, CNTNAP2, CPB1, CPNE8, CPVL, CRHBP, CSAG1, CTNNA3, CUL1, CUL5, CXCL6, DAB1, DCTN6, DDAH1, DDX10, DIAPH2, DIS3L2, DLGAP2, DNAJC13, DPH6, DYNC2H1, DZIP3, ECHDC1, EIF3H, EML5, ERP44, FAM174A, FEM1B, FLRT2, FSTL5, FUT8, GALNTL6, GBE1, GCNT1, GLIS1, GNAI1, GNAQ, GPC5, HJV, HPCAL1, HSP90AA1, IDO2, IGFBP2, IMMP1L, IMMP2L, INO80C, KCND2, KRABD5, LIPA, MAP2, MBD5, MBOAT2, MEI4, MELK, MGAT4C, MNAT1, MRAP2, MRPS28, MS4A6E, MX1, MYCT1, NDFIP2, NECTIN3, NEK10, NELL1, NT5C1B, NUDCD3, NXN, OGDH, OSBPL6, OSBPL8, PARP8, PATJ, PCDHA1, PCGF5, PCLO, PDLIM1, PDSS1, PEDS1, PHF14, PIAS1, PIGK, PIK3R6, PKIB, PRKCA, PRR11, PRSS58, PTGFR, PTPDC1, RAB6A, RALYL, RBM26, REC114, RHOBTB1, RIPK2, ROR2, RPS6KC1, RSAD2, RYK, SAMD8, SCAPER, SERGEF, SGCG, SH3KBP1, SHTN1, SLC3A1, SNX9, SP3, SPINK1, SPOCK3, SPPL3, SSBP2, SSUH2, STK3, SUSD1, SYNJ1, SYT14, SYTL2, TAF11L12, TAF11L13, TAF11L14, TBCK, TDRD3, TFB1M, TFDP2, TGFB2, THADA, TIGD4, TMEM117, TMEM185A, TMX3, TPK1, TPRG1, TRIM23, TSPAN13, UBE3D, UBXN7, USH2A, WDR41, XPO4, ZC3H11D, ZMYND11, ZNF214
